Source: Rummagene, which extracts columns of genes from supplementary tables. Genes are given as human symbols even where the study used another organism, and not in the table's order.

Genes (23): B3GAT1 CCR7 CD14 CD19 CD27 CD274 CD28 CD33 CD38 CD4 CD40 CD40LG CD69 CD8A CR2 CSF2 CTLA4 IL10 IL17A IL2 IL7R LAMP1 NCAM1
Column: vlae013.nxml-Table_2-Specificity

Paper: PMC11841977
